Paper: PMC13732936 (part 2 of 2)
Source: Rummagene, which extracts columns of genes from supplementary tables. Genes are given as human symbols even where the study used another organism, and not in the table's order.

Column: 12902_2026_2466_MOESM33_ESM.xlsx-DEG_sig_GSE100927-Supplementary_Table_2_DEG_sig_GSE100927
Genes (2084): CD247, SH2D1A, MXRA7, TBC1D3G, RBPMS, SORL1, VCAM1, SCARA5, NCKAP1L, NUSAP1, RBM47, ITGAD, PCDH12, TFEC, FILIP1, PYDC1, ALAS2, TNFRSF14, SAA2, SLC35C1, IL7R, FNDC1, ST8SIA4, CD2, XAF1, DIO3, ATP6V1B2, CIT, NECAP2, CDC42EP4, ARHGEF26, COTL1, IQCJ-SCHIP1, UCN, ADH5, HPR, MS4A2, RASGRP4, NLRC4, ZBTB46, ARRDC1, POSTN, DENND2D, SLC20A2, PTPN21, ATF7IP2, PRR5L, MRAP2, DES, ADORA2B, RNF152, RUNX1, C10orf105, SLC6A6, GPR162, SMAD9, ATP6V0A1, LAMA2, LGALS2, AGAP3, GPC3, SULT1A2, SLC16A7, CXCL16, PERP, ITPKB, AGRN, S1PR3, MS4A6A, CALM1, AR, GIMAP2, SEC14L1, ID4, RPA4, PITX1, DEF6, AMPH, ADH1C, RGS10, MYO15B, PRR5, MYOT, IVNS1ABP, SASH3, ABCA8, RNASET2, QPCT, STAC2, LRCH2, PPT1, ITGAL, CD53, SPON1, TP53I3, CNDP2, MZB1, TECPR1, CYP4B1, HMOX1, SYNDIG1, IGFLR1, TGFBR3, SMPX, TNFRSF11A, ARHGAP27, MAOB, UBTD1, MPZL3, EGR2, TRPC1, IGF2R, STK10, NFIB, PLS3, PKIB, TBX21, PARP14, IMPDH1, MX1, TPM2, CNTN3, GUCA2B, ECM1, TREM1, PALLD, TMC6, TCEA3, LLGL2, CST6, CXorf65, C1orf162, SCARF1, GIMAP5, HDAC10, CHKB, PATL2, UBASH3A, HILPDA, RYR2, ALDH3B1, SH2D3A, RNF115, RNF213, BBC3, SLC25A4, RAB38, SIPA1L2, CRTAM, PCOLCE, MYOM1, ARHGEF18, CAPG, GPR20, GIMAP1, TNC, RAI2, TLR1, TRIM14, CAMK1D, IL27RA, PCNA, GMIP, SAP18, BAIAP2, PITPNB, NAGPA, GSTM5, PAM, LTF, STAC, MOB4, CCL3, CD300LF, FSTL3, ATP6V0D2, ARHGAP9, TIPE2, SEZ6L2, NFATC4, NRP1, ARRB2, DNASE1L3, SNX10, GPR68, TRIM34, CALML4, UTS2, PMAIP1, CKMT2, HOMER3, MXRA5, TST, TCN2, KCNN4, OSMR, SHROOM3, DCN, MT2A, NKG7, LY6H, VGLL3, NCEH1, RGS18, NLRP3, SLC11A1, HOXB6, TRIM36, MAP4K1, RNPEP, PODN, TSPAN2, TLR2, RAB23, SAT1, SLC15A3, SETDB2, SEMA5B, SPARCL1, POLR1E, HSPB7, GAL, FASLG, PPP2R2B, AIF1L, CD83, SIGLEC1, TIMD4, RMI1, FCRLB, PPP1R9A, PCDH11Y, ST14, CIMAP1B, KAT2A, FAM53B, ASCL2, THY1, SAMSN1, LDOC1, BMP2, FST, NTN4, PPP1CB, TPM3, YAF2, UAP1, GPNMB, SLC40A1, PPP1R12B, ICAM4, CHODL, ADRA2C, PPP1R2, DTX3L, KIAA0930, AARS2, OAS3, BST2, FLI1, ALOX5AP, MAP1B, MBP, MAPK4, GARIN5A, IL2RG, VIPR2, KCND3, CACNB2, MYO1G, IL11RA, MC1R, PARP12, CD209, PIK3R2, LAG3, ZNF469, MFNG, ACOT4, CORO7, ACOT11, BCL6B, CAP2, SSH2, PLSCR4, TSPAN8, EVI2A, LPP, KCNJ3, SIGLEC15, PDZRN4, ADAM32, C16orf89, CXCL5, MYO19, PODXL, SLAMF8, PTPN7, FBXW4, GAS1, ST3GAL6, CLEC5A, KRT14, NOVA1, C11orf96, P2RX7, MKNK1, LPAR1, KANK1, SIGLEC9, SUSD1, IL17B, COLEC12, TMT1B, SKAP1, LRRC8D, ADH1B, SNURF, ATP8B4, ELL2, NTF3, FUCA2, LYN, LGALS9C, GADD45B, TMEM51, BCHE, DSEL, VPS18, PEBP4, UNC13D, FMO3, LYRM1, GMPR, TAPBP, PRKCH, CLEC11A, TRPV4, RASL10A, KRT18, LILRA2, HLA-DQA1, SLC36A1, ASPHD1, PTPRCAP, ARHGAP25, HLA-DPA1, TNNC1, ALOX5, CORO1A, DHDH, HIGD1A, CACNA2D4, HIVEP3, SIAE, FBLN1, MYO5A, ANGPTL5, GLUL, TMEM37, RAP2B, SGCE, OLR1, HDC, SIPA1, GALNT5, LDB3, DAPP1, FAM107A, FFAR3, PAQR4, HBG1, APBB2, NTRK2, RANGAP1, HLA-A, AURKA, PYCARD, CRISPLD2, TSPAN11, IGFBPL1, LMNB1, CNTN4, CNR1, S100A8, NTN1, RINL, RBP4, TDO2, EFNB1, RORC, ACTA1, ADAM8, NCAM1, GNAI2, SNAP91, TNK2, CASZ1, JAK3, TGFB3, CAV2, SH3D19, OGFRL1, ATP6V0D1, GALC, NGRN, NFKBID, CCDC136, SNX20, SPAG16, TEAD3, TNFRSF10C, ZFYVE28, OSCAR, SH3TC1, GULP1, ID1, MBOAT7, SPEN, MAP3K11, AVPR1A, TNFSF10, APCDD1, GARNL3, ZNF385A, MBOAT1, TFCP2L1, EXT1, RIPK4, CRYAB, CDCA5, SLC46A1, TMEM71, TIFAB, KALRN, LRRC1, AIM2, TIMELESS, CRYBB1, PKMYT1, DUSP6, IL18, TAGLN, DOK7, TNFAIP2, NSUN7, MX2, MRC1, NET1, WFDC3, MPDZ, WDR81, FHOD3, IFIT3, GRP, CPVL, VAV1, ADAMTS1, NNMT, SLC12A8, RTN4RL1, CLIC4, P2RY8, TCHH, CSF3R, MS4A4E, ITGA7, DDIT4, SFRP1, ITGAM, CFD, BRI3BP, ABCC5, COXFA4L2, CLEC10A, SMPD3, MMP12, CLMP, DDX60L, TMEM229B, INPP5E, GREM2, MT1H, COL4A6, SLC6A12, MYLK, SPRED3, ARHGAP10, ANKS1B, SCIN, ATRN, ATF5, NPY1R, TUBB3, KCNJ2, PHGDH, BDNF, TRERF1, FXYD5, FHOD1, MYBPC3, MTRF1, SCD, IRF8, NDE1, RASD1, PF4, NFKBIE, NEURL3, ARAP3, PARP10, MYB, SSTR1, SH2B3, DHX58, ETNK2, APBB1IP, RAMP1, NCR3, BCL2A1, MMP7, CKB, C2CD2L, CD68, PIM2, BEST3, ACSF2, IGLL1, PSAP, KPNA2, HMGA1, MIPOL1, MEI1, GRB14, ABI3, ALK, ARMC7, IRS2, PID1, HLA-C, IL32, CLN6, SIRAL2, NAV2, DLG3, MMP19, CD84, RHOB, LTB, MPEG1, ABCG1, CXCL1, COL6A3, KLHL6, ITM2A, CNN1, COX6A2, P2RX4, STK32A, CD163, EYA2, NT5DC3, CNIH3, DMPK, FOXC2, NBEA, IBSP, DCUN1D4, LPAR6, POLR2J2, SHISA3, FCGR3A, MYOCD, CSTB, CCR7, PPBP, ADAM33, ICOSLG, AGER, GPR65, ATP11A, DPEP2, PTX3, PRKG1, MPP2, CD52, GAS2L3, MARCKS, OLFML2A, GCOM1, UBA2, CD24, ACTN1, NEDD9, SLMAP, PPP6R1, FOXO3, FDXR, ADRB2, LRRC55, SOCS2, TMSB15A, C1QTNF6, TES, CYP4X1, RPS6KA1, TACC2, PLN, TJP2, VAMP8, VOPP1, CAMK2G, TMOD1, UAP1L1, MYOZ1, THRB, ACE, SLA, TNNI2, BEX5, ID3, CCR5, EPHB2, IL2RB, KIF21B, PKD2, SLC38A9, GMFG, FABP5, OSBPL3, MYH11, FOXC1, COBLL1, MS4A4A, CENPM, PCYOX1L, LIPA, TARBP2, IGLL5, KLRG1, WEE1, ST3GAL2, KLK1, DRAM2, SLC19A1, HLA-DQB1, ACTN2, CYTH4, IFFO1, NFIA, PDLIM3, PDE8B, GINS1, CCL4, EGFL6, PPARG, LAMB3, SHC4, DPT, GPX1, CLCN7, MT1A, LYPLA2, GPR137B, HLA-DQB2, HPCAL1, GPRC5A, OASL, RNF149, SCO2, STK38L, OGN, RARRES1, TSPAN18, GBP4, TMEM176B, STEAP3, COL1A1, C5AR1, PALM, LARP6, ELMO1, DNAJC5B, C12orf76, FCER1G, ANGPTL1, ADISSP, TOM1, LAIR1, ACTBL2, MMD, SAA1, FCGR2A, KLHL17, FOS, RASGRP1, DPP7, SLC38A7, MAP2, HABP4, PDE5A, FBXO41, LILRB1, ITGA8, ACSL5, TTC21A, BANP, GIMAP6, SEL1L3, SH2D3C, TNFSF11, CARD16, GGA1, PARP4, C1QA, FGF13, PACSIN3, POU2AF1, SOST, PTPN18, NDUFAF2, MNAT1, GAL3ST4, SYNC, ZFAND1, ME2, VNN1, SLC17A9, MGP, HTRA3, RGL4, INPP5D, IGFBP1, COL15A1, BCL11A, CCDC88B, NXF3, PLBD1, PLA2G4C, CCDC102B, RHOH, LYL1, SLPI, FIBIN, CASP8, ABHD6, ANXA3, SUN2, HSPB6, SH3KBP1, SERPINA3, RAB37, BLNK, HCLS1, SACS, PIK3CG, NGEF, TMEM176A, CADM1, SNCA, HEYL, FAM149A, KIF2C, TPSAB1, MAP9, RNF125, HRC, RCAN2, PNMT, CNPY3, ARL4C, VSTM1, F12, HENMT1, NAP1L5, ZNF385D, IFI44L, CA12, CSDC2, PCDH20, PSMB9, CUL9, RASGRP3, GKAP1, GGTLC2, PTGER2, MCOLN2, CMIP, RNASE1, TCEAL7, PDZD2, SELPLG, JAKMIP2, CCR2, SPI1, ADM, AEBP2, THUMPD2, SNAP25, GPD1L, HLA-DMA, CX3CR1, PODNL1, ARSA, LMCD1, JMJD7-PLA2G4B, NPNT, CRIP2, GIMAP8, FERMT3, PLEKHH2, REC8, DOCK4, HLA-DQA2, MSX1, TIAM1, LHFPL2, ASB16, RAB42, IL7, MANBA, RALGDS, SLC25A19, CTSC, CYB561D2, ATP9A, SLC2A9, SIRPG, CTSA, FRK, HLF, CYB561, CYBB, CAND2, DUSP18, CSRNP1, NPC2, TBC1D10C, RCBTB2, CPE, PLP1, MYRIP, SCAMP5, THEMIS, MYO1F, RASSF3, SDC4, SLC7A8, MGAT1, F8A1, SRL, SIRPB2, CYB561D1, ETV5, B3GNT5, IL17D, NTRK3, JPH2, PKDCC, PBX1, TSPAN10, MT1F, SCARA3, MYOZ2, CITED2, ITLN1, GAB3, ATP6V0C, P2RX1, CXCR3, BLM, CEP55, S100A10, MPP7, CORO2A, ATP1A2, HVCN1, FRY, NCS1, PCDH11X, PCP4, LIG1, LPXN, PRKX, SLC7A7, MSRB3, HBQ1, P2RY6, ZNF671, SCRG1, PDE6G, TMEM44, HEXB, GGTLC1, ADARB1, APOBR, LILRB2, LY86, TPM1, OSTF1, CD300A, LYPD1, PLA2G15, SLC16A6, HTRA4, ACOT13, RALA, SNTA1, HPSE2, CCL13, HEY2, MARCO, SLC67A1, TMEM132A, SVEP1, SAMD9L, MAOA, CEBPA, SRGN, GLA, RPS6KA2, CKLF, MGST1, PIF1, PPIF, CYTL1, SPAG5, RSAD2, CDH23, TTLL11, GNAI1, ARRDC4, NRXN3, DBN1, SIRPA, CD86, CD27, TWF2, MYH10, LY96, ANKMY1, SPRY2, PRICKLE1, MGAT5, ACP2, ADAP2, TLR5, PLCB2, SULT1A4, AIF1, NAPSA, TSPAN4, DCDC2C, KLHDC7B, DAGLB, CAPN3, CDC50B, HSD11B1, OMD, NLRP12, CCNB1, STAC3, CYP2S1, POLD1, ACADL, CCDC142, ABCC9, RIPK3, FGFRL1, RUNX3, MPPED2, TCIRG1, CDH3, TLR7, PPM1B, SP140, GPX3, JUNB, HLA-DRB5, PNPLA3, STMN2, PCOLCE2, CBLN3, PPARGC1B, CAB39L, VSIG4, CMTM7, MSR1, RTP4, FSCN1, KCNMB1, HLA-DOB, SERPINA1, HES4, WDFY4, ADAM28, TSPYL2, ATP1B1, NR4A3, IL6, TLR4, FOSL2, FTHL17, AMIGO2, STAB1, SELE, DAAM2, MAFF, AGPAT3, ELN, HCK, SIT1, SMAP2, TMEM79, NUP210, IGF2BP3, PLXNA1, CCL5, PYGO1, GDF10, MMP1, MFSD2A, GZMB, SLC19A2, SLC39A14, APOL6, CYP27B1, PAWR, CASP1, MAFB, LCK, TNFRSF25, CARD6, ENTPD2, LILRB4, TPPP3, PI4K2A, GNG12, PTPRE, ANO5, RTN1, PRCP, ALDH1B1, UNC5B, SPOCD1, GPR171, CLDN14, PPM1N, PARVB, PTPRJ, ITPR3, SLC24A3, IL10RB, SCHIP1, TPST2, TTYH3, BMPR1A, SESTD1, PTGIR, CDKN2A, OAS1, USP53, WNK2, ROCK2, LILRA4, FAM180B, S100Z, SGCB, CDK1, MEIS1, SLC22A3, PPM1F, PAG1, PDGFD, SOX8, SLC25A23, PER1, GRK5, PTPN6, HBA2, DSC2, TCEAL6, LAPTM5, PLTP, LEFTY2, GIMAP4, GLT1D1, ITGB2, APOC2, KRT1, GPR160, CCRL2, TNFRSF21, HHAT, TMEM200A, HSPB1, KCNE3, MCOLN1, VLDLR, GPR179, LSP1, SCML4, KCNB2, CPA3, NIPAL3, ADAMTS4, DBP, PRUNE2, BAX, SYPL2, PLA2G2A, ATG7, NOXA1, TTC32, FUT4, PTBP2, WTIP, HEXA, CPT1B, CCDC28A, CTSH, TNFRSF9, RGS19, NR1D1, HRCT1, BHLHE40, CKS2, APOBEC3B, CNTN1, ITGAX, CHIT1, BTN3A2, AOAH, MLC1, FCGBP, LGALS9, MICAL1, FTL, RMI2, RRP15, VENTX, CYBA, LUZP2, FGL2, HMBOX1, MYL2, IGF1, FREM1, ADAMTSL3, AP1G2, NOX4, GCNT1, ARHGAP22, PLAU, KCNA3, TMEM100, ADAMTS9, LST1, CD276, HP, MYL9, PTPN22, CD37, TRIM46, TBC1D9, FCER1A, PAQR5, ERRFI1, DRAM1, NAGK, THRA, FANCC, FCAR, BRI3, MPP1, SYNM, RXRA, NFAM1, TPSD1, RAB7B, CILP, HLA-DMB, CD40LG, BTN3A1, STAT1, LPL, IFIH1, PLXND1, RELT, FBXL18, PTCRA, HECW2, CTSS, CHD5, STBD1, ATP6V0B, RNF122, PGAM2, EMILIN2, CIITA, NHERF1, NLN, CHKA, EVI2B, STAT2, RAP1GAP, PLB1, CYTH1, NFE2, PRKAA2, PBX4, HSPB3, TGFBI, ANGPTL7, UST, FLNA, UNC93B1, PLD3, KCNQ1, ERP27, COL10A1, ACTG2, CDH19, RAB3IP, LPAR5, CXCR4, C3, S1PR4, FAM20A, COL4A3, BCL2L11, CD69, IL1B, HSPB8, LIMK1, GATA6, HBM, PTPRO, MYEF2, SLC29A3, MPZL2, FGF2, MICB, TCAP, PAK1, SLC38A12, TC2N, SYNPO2, RAB11FIP1, PDE1C, HK3, SMARCA1, CSF1R, AKAP1, HBD, TBXAS1, SLC4A8, PLEK2, KCNA5, FOSB, TK1, CR1, ARHGEF4, NPAS2, CCR1, LOXL2, HCST, RANBP2, SNX8, ITM2C, TMC8, CMTM2, ZSWIM3, FBP1, PGM5, IFIT1, HS3ST2, LRFN4, IDH1, XK, DIXDC1, GINS3, LAMC3, MFGE8, ISM1, CBX2, TRPV2, C4B, LRRN4CL, ASAP1, ID2, COL4A4, SMTN, ITGB7, GADD45G, NDST1, NCF2, HAVCR2, TNNC2, TREML1, LDLR, F11R, TNS1, CATSPERB, FCGRT, CDT1, PDGFB, FGD3, SEMA3B, VAV3, HLA-E, NUAK2, LGMN, AP2S1, DAB2, THSD4, HPSE, HLA-DRB1, KCTD9, MFAP3L, ZNF837, NPC1, SPINT1, CYP27A1, ST6GAL2, RIN3, ADAMTS8, EPSTI1, HRH1, NFIL3, SMPDL3A, RTN4R, AFAP1L1, LUM, CASQ1, HSPA12A, CARTPT, CD82, INPP5A, TASP1, C3AR1, ATP6V1A, FASTKD1, GNPTAB, GGA2, TSKU, SLCO2B1, TTLL7, FRMD4B, ZFPM2, AMDHD2, CD8B, MYOC, TNN, ITGB1BP2, STON1-GTF2A1L, PECAM1, SH3BP5L, SDSL, SUSD5, ANKRD13D, PTK2B, PGD, CHST2, NICOL1, DTYMK, MMP25, ARHGDIB, MTSS1, PRDM16, IRAK1, IGFBP6, GZMK, CHRDL1, AREG, PAPPA, NUP62, BTK, TMSB15B, MREG, RHPN1, IL1RN, RCSD1, SRPK3, SPOCK2, ADRA1B, BCAT1, PTGER3, CD28, ASGR1, GOLGA7B, COX7A1, ITGA5, RENBP, B2M, HEXIM1, ACBD7, RCAN3, HRK, PARM1, CD180, RAC3, MT1M, HCAR3, VASN, COL1A2, TRIM58, FAM43A, ACP5, HLA-DRA, ROM1, NDC80, CCNB2, CD163L1, TNFSF13B, CD36, VAC14, SDS, NPR1, SPEG, SAC3D1, PRKCZ, MNDA, SEMA3D, NRK, ADORA3, PYGM, PREX1, FERMT2, ACKR5, GNG13, COL4A5, PLEKHM1, NCSTN, MCM5, HPS1, GADD45A, CHST15, ACRBP, AASS, OSR1, MEIS2, SLC12A9, MATK, C16orf54, RUNX2, CD74, MGAT4A, TOM1L1, APOD, KCNK5, RBPMS2, FHL5, ACAP1, COL5A1, KLF9, TRIM65, SBSN, TLE1, CCL7, TM6SF1, SRRM4, THBS4, PLCG2, ABCA7, CCL18, CLC, ARHGAP15, D2HGDH, TNNT3, FILIP1L, FKBP15, IFI6, PLXDC1, ROBO4, NGFR, RNF135, ARID5A, ARID5B, ZGLP1, FHL1, DOK3, UCP2, RGS5, MAN2B1, ARHGAP30, HLA-DPB1, CLMN, CD300C, FCRL5, TFPT, ICOS, CD3D, JPH4, HAND2, COL3A1, PMEPA1, LOXL3, RERG, HLA-B, MAP3K14, CATSPER1, PPP1R12A, TDP1, CDCP1, ZWINT, LONRF2, RAC2, PRKCD, IRF5, CLEC7A, ATG16L2, MDK, STXBP2, RSL24D1, TREM2, NAP1L3, CARD9, CXCR2, TALDO1, MKI67, APOC1, PYGL, UGDH, QPRT, HAMP, ACSM5, DLEC1, KCNMA1, MSH5, ADCY7, FOLR2, PROM2, MT1E, SLC37A2, CTSK, TCEAL4, CHMP4C, SLC16A5, DOCK8, CRTAC1, CXCL10, FCHO1, CD5, MGAT3, PCSK5, PGR, IL4I1, MOXD1, GPR84, PTGFR, PLD5, GNA15, PRRX2, IQGAP3, OCA2, TMEM47, CHI3L1, RBMS3, FMNL1, SLC39A8, FCN1, HSPA1B, LGALS3, CCDC154, HJURP, TSPAN33, GZMH, NCF4, SCAMP2, DNAJB4, DUSP26, STRA6, RASGEF1B, MYD88, AFF3, LAMP3, GREB1L, TBC1D2, CXCR6, PRDM5, TUFT1, LEF1, FBLN5, RYR3, NEXN, SRMS, CLDN11, TMEM106A, HIC2, RCC2, GPIHBP1, SH3BP2, SGCD, NINJ1, SLC2A6, CD109, MYOM2, MYO7A, CD14, WASF3, ULK3, ARHGAP24, CSF2RA, STYXL1, CTSZ, HLA-G, MAGI2, KCNJ5, TM4SF19, ZBTB16, ICAM3, CRABP2, C1QTNF4, SHANK3, KCNAB1, FXYD1, WDR91, SBDS, ARHGEF9, DHRS9, ALDH1L1, HAS1, IL10, KMO, PLXNC1, PPP1CA, PILRA, ZAP70, ICA1, PPM1J, ABLIM1, C14orf132, CTSD, COCH, CA2, CD96, ZDHHC14, AQP9, MMP9, PTTG1, DTL, AOX1, OXCT1, MTMR14, REP15, ADAP1, MUSTN1, SLAMF7, PLD2, CEP70, TACC3, AKR1B1, TM4SF18, DACT3, ADAMDEC1, GSTA2, COXFA4L3, MT1X, PTGER4, PLCB4, LILRA6, LMOD1, PPFIBP2, RNF130, SNAI3, GPR34, ANPEP, TFPI2, MAP6, DCAF8L2, CTSB, BAMBI, SH3BGR, COMMD9, B9D2, BICC1, CDCA8, ZMIZ1, PTGIS, EGFR, BEND7, ZNF683, TROAP, HSPA6, PI16, TRAF3IP3, ELOVL7, ASXL1, MOB3A, IFI30, ADA, MAPKAPK3, HBB, SLC16A10, TAP1, ETS2, TIMP4, DNASE2B, SLC28A3, BIN2, PVRIG, FHAD1, CSPG4, IL6R, RELL2, PFKFB4, OPLAH, C6orf62, SLC43A2, CRLF1, GNGT2, PLXNA3, ZNF862, FPR1, EFHD2, MCAM, GEMIN7, DOK1, C2, AMOT, CAMK2N1, CALD1, CITED4, VCL, GAA, RASSF8, GPRIN3, F13A1, KYNU, DGKD, RNASE6, ZMIZ2, MAP7D3, CFL2, PSTPIP1, BIRC5, IKZF1, MXI1, FGD2, DNAJB5, SPTBN1, CCDC66, TMEM26, KCNIP3, POTEF, TRPM2, MT1B, SLC45A3, APOBEC3G, ADH1A, BATF2, CXCL12, SACK1G, PARD3, PNOC, IGSF6, NETO2, CSK, CD8A, NALCN, AKAP12, KCNK17, C3orf70, KRT16, HMMR, LIMCH1, P2RY1, TYROBP, SLC26A11, REEP1, DIO2, AGRP, LRRC2, PLCE1, TRIM25, G0S2, ENAH, OTUD7B, POPDC1, SLC2A4, RIMKLB, PDS5B, PIK3CD, RNF44, CCDC88C, HFE, TSPAN15, PAPLN, PROK2, CNNM4, SGK1, CIDEB, PACSIN1, CACNA1H, ADPGK, DENND1C, GBA1, HHEX, ZBTB3, C1QC, USF2, GRB2, DDAH1, TCEAL5, PDXK, SLC39A11, VNN2, RASSF4, GHRL, KRTAP6-3, ASPN, MAF, CASQ2, HPGDS, SVIL, WFDC1, PDLIM1, CSF3, NFIX, ITPKC, CXCL9, CDC45, GJA4, CSRP2, MS4A7, PSMB10, RIMBP3, LASP1, DIRAS1, NXPH3, SORBS2, BEX2, SLC1A3, PSD3, VIT, ZEB1, DOCK2, TMEM61, PRR11, PTPRC, MGAT4C, FMNL3, CTNNAL1, SECTM1, APOBEC3A, MUSK, SELL, PPP1R3C, DMD, ARRB1, ZDHHC12, CD3G, RAD9A, ABTB2, SLC31A2, SYK, SLC4A11, ZBP1, PLEKHB2, MILR1, BMP2K, LCP2, PPP1R14A, PIK3AP1, CEBPE, GUSB, SORBS1, NCF1, ISG15, NPR3, HSPB2, GALNT6, ABRA, MTUS2, CCDC77, ABCC3, RRAS2, SLC45A4, GIT2, C1QTNF7, KRT79, TSPAN14, MYO18B, ITGA4, NOD2, GCHFR, PLIN4, APOE, RECQL4, PRSS56, PLEKHO2, GPR132, GBP5, CSRP1, IFI27, GNAZ, UNC13C, GFPT2, CD6, HLA-F, AGTR1, EFHD1, IRF9, SEL1L2, LIFR, FBXL16, RASAL3, DDIT4L, IL16, ATP6AP1, CPNE5, GZMA, CARD8, BCAS1, WNT11, MYBPH, OAS2, SAP25, PARVG, TIMP1, C7, FOXS1, NFYB, ZNF831, RPGRIP1, ERBB4, ARID3A, REEP4, C12orf75, ASGR2, SIGLEC7, ABCB5, CDH6, BAG3, SYTL1, DPP4, DISC1, HS3ST1, RRM2, CXCL14, TYMS, DENND4B, IL21R, SOBP, GPRASP1, KCNAB2, RAD51, SAMD3, MTHFD2, CMPK2, KRT31, P2RY13, FAM78A, KRABD1, CFP, SGCA, YAP1, NEFH, KCNJ8, MS4A14, IFIT2, MYBL1, FGR, PCDH7, FBXO2, MFSD1, KLRB1, PDPN, RHOG, NBEAL2, BID, SPP1, NDOR1, VMO1, GPSM3, DLX5, ANO1, TCF7, ALOX15B, CYTIP, SRPX, NLGN1, MCM2, HSPBAP1, AP1B1, DGKZ, SH3BGRL3, IRF7, PHYHIP, RHEBL1, CLEC4A, GNG8, GALNT1, PLA2G7, ASAH1, FAM110A, RASSF2, ROR1, SLC38A1, FUCA1, TNF, UBE2T, PLIN2, CD33, GM2A, GLB1, FLNC, SLC2A5, TMEM86A, CERS1, BTC, LARP1B, WDR62, GIMAP7, IL10RA, RBM24, VAT1L, NFE2L3, PKD2L1, EPB41L3, TAGAP, ASPM, GRAMD4, CDC37L1, BAG2, PRDM1, COX6B2, WAS, PTGS1, FLVCR2, NEK6, RGS14, PLXNB1, LGR6, TNFSF13, IL17RA, ADAMTS14, SIGLEC14, FOXL1, ZNF646, PMFBP1, IL17RD, LILRB3, ABCA1, MFAP4, PTP4A3, SEMA4D, WIPF3, CMTM3, BEND5, ALDH16A1, KANK2, VASH1, BATF, OSBPL7, MAP3K1, CAMTA1, SIDT1, LAYN, TNNT1, NAIP, BGLAP, NAGA, EPB41L5, OSM, CLDN23, RHBDF2, SPNS3, BCL11B, B3GNT8, C1QB, NCKAP1, DOK6, RASL12, RAB9B, CPNE7, GNS, NRIP3, EBI3, SCARB1, TCEAL2, TCEAL1, MAPK13
